Paper: PMC12750554
Gene lists read by software from the paper's tables and supplementary files (Rummagene). Names were converted to human gene symbols, whatever the organism studied; row order is not kept.

Column: 12864_2025_12335_MOESM1_ESM.docx-2-genes
Genes (5): GAPDH, FTH1, FZD4, COL1A1, RPL13
